Source: Rummagene, which extracts columns of genes from supplementary tables. Genes are given as human symbols even where the study used another organism, and not in the table's order.

Genes (16): ACTB ACTG1 ALB CAP1 EEF2 GSN H1-4 H4C13 HSP90AA1 HSP90AB1 HSPA5 P4HB S100A4 S100A6 SOD2 VIM
Column: M111.008193.nxml--Gene
Caption: values ≤ 0.05, 18 proteins with differential expression regulated by cathepsin D were identified (**Table I**)  Proteins showing significant differential expression in D39 + pepstatin A samples versus D39. A list of identifying peptide sequences can be found in supplemental Table S1HSPA5P4HBS100A6S100A4EEF2HIST1H1EHSP90AB1VIMHIST1H4LCAP1GSNHSP90AA1ACTBSOD2ALBACTG1

Paper: PMC3108842
